Paper: PMC9616830 (part 4 of 10)
Source: Rummagene, which extracts columns of genes from supplementary tables. Genes are given as human symbols even where the study used another organism, and not in the table's order.

Column: 42003_2022_4093_MOESM3_ESM.csv--Zhang2019_Leydig_cell
Caption: efforts, we performed DE analysis on the eight public scRNA-seq datasets presented in Table **1**  Supplementary Data 1
Genes (379): AAGAB AAMDC ABCE1 ABHD12 ABHD13 ACACA ACSF2 ACSS3 ACTR3B ADAMTS14 ADCY7 ADISSP ADNP2 ADPGK AGL AGPAT1 AIFM1 AK1 ALAS1 ALCAM ALDH1B1 ALDOC AMT ANGEL1 ANKRD39 ANPEP AP2B1 AP4B1 APBB2 APH1B APOC1 APOE ARCN1 ARHGAP5 ASPH ATAD2B ATRNL1 B3GALNT2 BACE1 BAHD1 BCL7A BICC1 BNIP3 BPNT2 BRD3 BTN3A2 C1QBP C1orf53 CAMK1D CAMKK2 CARD16 CASK CASP4 CAV2 CCDC124 CCDC25 CCDC86 CCT8 CD320 CD9 CDH11 CDK4 CDK6 CDKN1C CDON CEP135 CFAP97 CHLSN CHP1 CHUK CILP CLCN2 CMSS1 COA4 COL11A1 COL6A1 CPED1 CTNNAL1 CTNS CTPS1 CXCR4 CXXC1 CYB5A CYC1 CYP17A1 DCAKD DCUN1D5 DCXR DDX19B DEPTOR DIRAS3 DNAJC30 DNALI1 DNTTIP1 DPP9 DSEL DYM EARS2 EFNB1 EIF5A ELAC1 EMID1 ENG EPHX1 EPSTI1 ESF1 ETFB EXOC3L1 EXTL2 FAHD1 FAM110A FAM117B FCHO1 FGFR4 FKBP1A FKBP4 FOXS1 FSD1L GADD45A GALE GALM GALNS GATAD2A GHR GLRX GNG12 GOLGA3 GOLM1 GOLT1B GPATCH2 GPHN GPR155 GRPEL1 GSTA1 GSTA3 H2AC25 HHIP HNRNPAB HS3ST1 HSD11B1L HSD17B10 HSD3B2 HSPA12A HSPB6 HSPD1 HSPE1 IFI27 IGF2BP2 IGFBP2 IKZF4 IL6ST IMPDH2 INSL3 INTS7 INTS8 IPO7 JAG1 KATNB1 KCNMB2 KCNMB4 KLHL5 LAMA4 LAMB1 LAP3 LRP3 LRRC58 LYPLA2 MAD1L1 MAFB MANBA MATN2 MBOAT1 MCCC1 ME3 MGARP MOB1A MPC2 MPV17 MRPL13 MRPL15 MRPL41 MRPS16 MRPS9 MTCH2 MTFP1 MTHFD2 MYOM2 NAA10 NAALAD2 NADSYN1 NAPB NCLN NDFIP1 NDUFAF6 NETO2 NEURL4 NFKB1 NIT2 NME1 NNT NOL8 NOP16 NR5A1 NUP107 NXPE3 ODC1 OST4 OXA1L P3H1 PABPC1 PAPSS2 PBX1 PCCB PDE8A PDHX PDZD8 PEG3 PEPD PEX16 PFN2 PGK1 PGRMC1 PI4K2B PI4KB PIERCE1 PIGC PIGM PIK3CA PKDCC PKP2 PLAA PLAGL1 PLCD1 PLEKHA4 PLS3 PLTP PMM2 PNPLA2 POLR2L POLR3B POP5 POR PPFIA3 PPID PPP1CC PPP1R8 PPP2R5A PRICKLE1 PRKAR2B PRKCD PRSS23 PSAT1 PSMB2 PTCH2 PTDSS1 PTPN6 PTPN7 PTRH1 PTS RAB31 RAB3GAP2 RAB3IL1 RABEPK RANBP1 RASL11B RBP1 RBPMS RCBTB1 RIOK1 RITA1 RMDN2 RNF115 RNF126 RPL12 RPL14 RPL17 RPL22L1 RPL27 RPL29 RPL35 RPL6 RPL7A RPP25 RPS12 RPS14 RPS15A RPS18 RPS2 RPS26 RPS4Y1 RPS7 RPS8 RRP12 RRS1 RSL1D1 RUVBL1 S100A13 S100A4 S100A6 SAMD13 SCD5 SDE2 SESN3 SF3A3 SFXN1 SIGLEC11 SIRT5 SKP2 SLC16A7 SLC23A2 SLC25A22 SLC26A6 SLC29A3 SLC2A1 SLC31A2 SLC39A11 SLC39A8 SLC7A2 SLIT2 SMG9 SPIDR SRSF8 SS18L1 STAR STAT1 STEAP1 SULF2 SURF6 SUSD4 TACO1 TADA2B TATDN2 TET1 TGFBI TGFBR3 THNSL1 TIMM13 TIMM23 TLE1 TLN2 TMEM14B TMEM69 TOE1 TOR2A TPD52L1 TPP2 TRIP10 TSGA10 TSHZ1 TSPAN9 TTC33 TUBE1 TXN UAP1 UCHL3 UPF3A UPRT UQCC5 UTP15 VEGFA VPS16 VTI1B WDR19 WDR41 WDR5 WDR5B WFDC1 XYLT2 ZCCHC7 ZCCHC9 ZKSCAN4 ZNF275 ZNF385D ZNF397 ZNF398 ZNF582 ZNF587 ZNF83 ZRANB3

Column: 42003_2022_4093_MOESM3_ESM.csv--Zhang2019_Granulosa_cell
Caption: efforts, we performed DE analysis on the eight public scRNA-seq datasets presented in Table **1**  Supplementary Data 1
Genes (183): ADI1 AEBP1 AK1 ALDH1A1 AP1S3 APOBEC3C ARHGAP29 ARHGDIB ATP1A1 ATP2B1 BCL3 BEND5 BIRC3 C1R C1S C6orf62 C7 CALB2 CCDC152 CCND3 CCNG1 CD14 CDCP1 CDKN1C CEBPD CHI3L1 COL14A1 COL1A1 COL1A2 COPE CRABP2 CXCL10 CYP19A1 DHRS13 DIPK2A DIRAS3 DLK1 EIF5A EMILIN2 EMP3 ENO2 FABP5 FBLN1 FLOT2 FSTL3 FXYD5 GAPDH GATM GGT5 GNG2 GOLT1A GOLT1B GPC3 GSTT1 GTSF1 H1-3 H2AC8 HBD HIF3A HILPDA HINT1 HLA-DQB1 HLA-DRA HLA-DRB1 HLA-DRB5 HMGA2 HMGB3 HMGN2 HNRNPM HORMAD1 ICAM1 IFI16 IFI6 IFITM1 IFITM2 IFITM3 IGF2BP2 ISOC1 ISYNA1 ITM2B KRT17 LAPTM5 LDHA LEMD1 LOC728392 LRRN3 MAGED2 MCM4 MDK MEIS1 MFAP2 MFAP4 MLLT11 MMP2 MT1A MT1E MT1F MT2A MT3 MTFP1 MYG1 NFKB1 NFKBIA NICOL1 NME4 NR2F2 NRK NUPR1 OBP2A OPA3 OSMR PCNA PDGFRA PGK1 PLAC1 PLAG1 PLAGL1 PLEKHA4 PNMA1 POLE3 PPP4R2 PRAF2 PRKAR2B PSMD9 PTMA QPRT RAD51AP2 RASL11B RELB RHOG RND3 RNF214 RPL12 RPL26 RPL31 RPL34 RPL8 RPP25 RPP25L RPS11 RPS14 RPS23 RPS27 RPS27A RPS28 S100A9 SCARB2 SCN9A SCPEP1 SEMA5A SKP2 SLC35F2 SLC6A8 SNRPC SPINT2 SPP1 SPRY1 SRGN STRA6 SYCP3 SYNE2 TAC1 TAGLN2 TET1 TFRC TMEM132C TMEM176A TMEM176B TMEM45A TMEM50A TMSB15A TSC22D3 TSPAN7 UBA52 VCAN WDR46 WFDC2 ZBTB20 ZFYVE21 ZGLP1 ZNF217 ZNF436 ZNF581

Column: 42003_2022_4093_MOESM3_ESM.csv--Zhang2019_Gonadal_endothelial_cell
Caption: efforts, we performed DE analysis on the eight public scRNA-seq datasets presented in Table **1**  Supplementary Data 1
Genes (459): A2M ABCG1 ABHD2 ACP2 ACTB ADAM15 ADAMTS7 ADAMTS9 ADD3 ADM AGAP6 AGO4 AIF1 AKAP12 AMOTL1 ANGPT1 ANGPTL4 ANKRD6 ANP32E ANXA11 ANXA2 APP ARHGAP28 ARHGAP29 ARHGEF2 ARHGEF3 ARHGEF7 ARMCX2 ARPC1B ARRB1 ASAP1 ASAP2 ASB7 ATP8A1 B4GALT6 BAZ1A BCAP29 BCHE BID BIK BIN3 BIRC5 BLCAP BRD9 BUB1 BZW2 C1QTNF3 C1orf21 CALCRL CALM1 CALML4 CAPG CARD8 CCDC167 CCDC85A CCDC85B CCN1 CCN2 CCND1 CCPG1 CD109 CD200 CD24 CDC34 CDC37 CDC42EP1 CDCA5 CDCA7 CDCA8 CDK2AP1 CDYL CHEK2 CHPF2 CHST12 CHST15 CKS1B CLIC1 CMTM7 CNN2 CNOT1 COL5A2 COL6A2 COTL1 CPNE2 CREB5 CRIP2 CSRNP3 CSRP1 CSRP2 CTDSP2 CTDSPL CTTNBP2 CYBA CYP26B1 CYYR1 DAB2 DAB2IP DCTN5 DENND3 DGKZ DIMT1 DIP2B DIPK1B DIXDC1 DNAJC21 DNMT1 DOCK4 DOCK9 DPAGT1 DUSP6 EDIL3 EDN1 EDNRB EFNA1 EFNA5 EFNB2 EGFL7 EGLN3 ELF1 ELK3 ELOVL1 EMCN ENG ENTPD1 EPB41L2 EPHA2 EPHB4 ETS1 ETS2 ETV6 EVA1B F2R FAM107B FAM171A1 FBLIM1 FBXL7 FCGRT FDX1 FHIP2A FKBP1A FKBP5 FLRT2 FMNL3 FN1 FNBP1 FOXC1 FRG1 FRMD4A FSCN1 FSTL1 FXYD5 FZD4 GAB1 GALNT18 GATA3 GDPD5 GEN1 GGT5 GNAS GNG11 GNL1 GPATCH11 GPR161 GRAMD1A GRB10 GRPEL2 GTF3A GTPBP2 GUSB GYPC H1-10 HAPLN3 HBP1 HDAC7 HEY1 HIPK2 HLA-E HMGA1 HMGA2 HOMER3 HOXA5 HOXA6 HPGD HSPB1 HSPBAP1 HYAL2 ICA1 ID1 ID3 IDH2 IGF2BP1 IGF2BP2 IGFBP4 INAFM2 INF2 IRF2BPL ITGA5 ITGA8 ITGA9 ITM2A ITPRID2 ITPRIP JAM3 JUP KCNN3 KDM7A KDR KIF3C KIT KLF4 KLF6 LAMA4 LAMB1 LAMC1 LAPTM5 LBR LDB2 LHFPL2 LIG1 LIMCH1 LIMD2 LIMS1 LIPA LMO2 LOXL2 LPAR6 LRIG3 LRP10 LRP11 LRP5 LRRC32 LRRFIP1 LUZP1 MAGED2 MAML2 MAN1A1 MAN2A1 MAN2C1 MAP3K11 MAP3K3 MAP4K2 MAP4K4 MARCKS MAST4 MCMBP MDK MEF2C MEIS2 MIDN MMP16 MMS22L MPDZ MRPL52 MSN MTIF3 MTSS1 MYO1B MYO5C NARF NAV1 NAV3 NEDD9 NET1 NFAT5 NFIB NFKB1 NHERF2 NID1 NMRK1 NOSTRIN NOTCH1 NR2F1 NR2F2 NRP1 NRP2 NT5DC2 NTAN1 NUDT14 NUP50 OAS1 OLFML3 ORAI2 PALD1 PCDH17 PDE4B PDE8A PDK4 PDLIM7 PEA15 PEAR1 PELI1 PELI2 PFN1 PGAP6 PGM2L1 PGS1 PHLDB2 PIEZO2 PIGK PIM3 PIP4K2A PIP5K1C PLAT PLD2 PLEKHA1 PLEKHO2 PLS3 PLVAP PLXNA2 PLXND1 PMAIP1 PMEPA1 PNP POC5 POGLUT2 POLE4 PPM1F PPM1G PRCP PRDM4 PREX1 PRKAB1 PRKD2 PRR5 PTPRE PTPRM PXDC1 PXDN PXN RAB31 RAB4A RACGAP1 RALA RALB RALGAPA2 RAMP2 RAP2A RAP2C RAPGEF5 RAPGEF6 RAPH1 RARB RASIP1 RBMS1 RDX REL REPIN1 RFC3 RGL1 RGS3 RGS5 RHOJ RIN3 RNASEH2A RNF185 RPS6KA2 RTKN S100A11 S100A13 S100A16 SASH1 SCO1 SEMA6A SH2B3 SH2D3C SH3TC1 SHANK3 SHC1 SKAP2 SLC12A7 SLC27A3 SLC41A3 SLC9D1 SMAD1 SMAGP SMAP2 SMG5 SMIM13 SMTN SNCG SNRK SOCS3 SP100 SPAG9 SPIN4 SPRY1 SPTBN1 SRD5A3 SSH1 ST3GAL6 ST6GAL1 STIM2 STING1 STON2 TAB1 TAGLN2 TANC2 TBC1D1 TCIRG1 TEK TFPI TFPI2 TGFBR2 THEM6 THSD1 THY1 TIMELESS TIMP3 TIPE1 TJP1 TLE1 TM4SF1 TMEM184B TMEM204 TMEM237 TMEM37 TMEM44 TMEM88 TMSB4X TNFAIP2 TNFRSF1A TP53 TP53I11 TP53I3 TPP2 TPST2 TRAF3IP2 TRIM44 TRMT10A TSPAN18 TSPAN4 TTC28 TTLL5 TUBA1C TUBB2B TUBB6 UBE2C USB1 UTRN VAMP5 VASH1 VAV3 VIM VTI1B WARS1 WIPF1 WIPI1 WWTR1 XRCC4 YEATS2 ZCCHC24 ZDHHC7 ZEB1 ZKSCAN8 ZNF250 ZNF267 ZNF521 ZNF667 ZSWIM6

Column: 42003_2022_4093_MOESM3_ESM.csv--Zhang2019_Basal_epithelial_cell
Caption: efforts, we performed DE analysis on the eight public scRNA-seq datasets presented in Table **1**  Supplementary Data 1
Genes (5): ACTA2 KRT14 KRT5 MYLK TP63

Column: 42003_2022_4093_MOESM3_ESM.csv--Zhang2019_Lymphoid-primed_multipotent_progenitor_cell
Caption: efforts, we performed DE analysis on the eight public scRNA-seq datasets presented in Table **1**  Supplementary Data 1
Genes (75): ADAM19 ALOX15B ANKRD44 ARFGAP1 ASPRV1 B3GAT2 CACNB4 CAPSL CD34 CD47 CDK9 CLIP3 COBL COL6A3 CRAT CYTIP DENND11 DPYSL3 EBF1 EDC4 ETS1 FCRL3 FGD6 GAS7 GRAMD1B GRB2 HERC4 KCTD9 KLHL6 KLKB1 LAT2 LCAT LDB2 LRTM3 LY6G5C MIMS2 MMP28 MTUS1 MYO1G NKAIN2 NPL OAS2 OXR1 PADI4 PDE1A PLAGL2 PLCXD2 PPP2R3B PRAME PROB1 PROM1 PROX2 PSPN PTGDR2 QPRT RNF103 RNF213 RNPEPL1 RPGRIP1L S100A8 SLC22A17 SNX10 SSC4D ST3GAL5 STK32B STXBP5L TARBP1 TREML1 TRPM2 USP2 VPS54 ZFP36L2 ZKSCAN8 ZNF367 ZSWIM1

Column: 42003_2022_4093_MOESM3_ESM.csv--Zhang2019_Multilymphoid_progenitor_cell
Caption: efforts, we performed DE analysis on the eight public scRNA-seq datasets presented in Table **1**  Supplementary Data 1
Genes (529): AARS2 AARSD1 ABCA7 ABCA9 ABCG2 ACAP1 ACIN1 ADAMTS6 ADAP1 ADGRE1 ADGRL1 AFF1 AFF3 AGAP6 AGER AIF1 AKAP17A AKAP7 AKAP8 AMHR2 AMN1 AMPD2 AMPH ANKHD1-EIF4EBP3 ANKRD11 ANKRD13D ANKS3 AP2A2 ARHGAP24 ARHGAP4 ARHGAP9 ARHGEF1 ARHGEF2 ARHGEF7 ARID5B ARNT2 ARPP21 ARRB2 ATAD3B ATF7IP2 ATM ATN1 ATP10A ATP13A4 ATP9A AUTS2 AVIL BASP1 BCAS4 BCL2A1 BCL6 BDP1 BMF BRF1 BTG1 BTN2A1 BTN3A1 C2CD2L C5AR1 CABLES2 CABP4 CACNA1C CADM2 CAMK2G CAMK4 CASZ1 CAV1 CBX4 CBX7 CCDC6 CCDC85C CCDC88B CCDC92 CCHCR1 CCL4L1 CCZ1 CD37 CD6 CD79A CDH9 CDKN2D CDYL CELF1 CFAP251 CHD3 CHRM3 CHRNA3 CIRBP CIRSR CLEC4A CLMB CLN3 CMC2 CMIP CMPK2 CMYA5 CNOT1 CNTNAP1 COL24A1 COTL1 CREG2 CRELD2 CROCC CRY2 CSF2RA CSMD1 CSN1S1 CSNK1E CSNK1G2 CSRNP1 CTSD CUBN CUTA CXCL10 CXCL16 CXXC5 CYFIP2 DDAH2 DDX23 DGKA DGKD DGKQ DHX30 DHX8 DIP2B DIPK1A DNAL1 DNASE1 DNASE2 DNHD1 DNM1 DOK2 DPF1 DPP9 DTX3 DUSP1 DUSP2 DUSP22 DUSP4 DVL1 DYNLL2 DYRK2 EFNB2 EFR3B EGLN2 EIF4A1 ELK1 ELP5 EMC8 EPB42 EVL EXT1 EZH1 FAM219A FAM222B FBRS FBRSL1 FBXO38 FCAR FCGR3B FCHSD2 FCRL1 FFAR1 FFAR2 FLYWCH1 FMN1 FMNL1 FMNL3 FOSB FOXN3 FPGT-TNNI3K FURIN FZD8 GALNT2 GALNT6 GARRE1 GCA GFOD1 GNA12 GNAI2 GNPTAB GOLGA2 GON4L GRIK1 GSDMB GSTP1 GYPB H2BC12 H4C3 H4C9 HECW2 HERPUD1 HES1 HHLA1 HIC1 HIVEP1 HIVEP3 HLA-B HMGCS1 HNRNPUL1 HOXA3 HOXA5 HVCN1 ICAM1 ID2 IER2 IER5 IFFO2 IFI44L IFNG IFNGR2 IGF1 IGF1R IGF2R IGFBP6 IL10 IL17RA IL18RAP IL1R2 IL23A IL24 IL7R INO80 INPP5K IQGAP2 ITGB2 ITPKB JARID2 JUNB JUND KATNIP KCNMB1 KDM2A KDM2B KDM7A KIAA2013 KLF7 KLRB1 KMT2B LAIR1 LAIR2 LCK LEF1 LGSN LIMS2 LMBR1L LMF2 LMLN LRCH1 LRG1 LRRC43 LRRC69 LRRK1 LRWD1 LSM14B LSM7 LTB LY86 MAF MAFB MAGEE1 MAML2 MAN1A2 MAP1A MAP3K11 MAP3K7CL MAP4K4 MAPKBP1 MB MBD6 MDGA2 MED13L MEF2C MEX3C MGAM MGRN1 MIDN MINAR1 MKNK1 MLLT6 MLXIP MMP9 MN1 MNT MOB3A MOK MPHOSPH8 MPRIP MREG MRPL55 MRPS24 MSL1 MTURN MVD MVK MYO9B MYPOP NAA60 NATD1 NEDD9 NEGR1 NEIL1 NFATC2 NFKBIA NHERF1 NHLRC3 NIBAN3 NKIRAS1 NLRP1 NOTCH1 NR3C1 NRCAM NRDE2 NSUN2 NUAK2 NYNRIN OCEL1 OCIAD2 OSTN OVGP1 PAFAH2 PAG1 PAK1 PALB2 PALD1 PALLD PANX2 PAQR6 PBXIP1 PCDH9 PCSK5 PDE7A PDE9A PER1 PET100 PFDN5 PHKA2 PI4KA PIEZO1 PIK3C2B PIK3R1 PILRB PIM2 PIM3 PIP5KL1 PITHD1 PLA2G6 PLEKHA2 PLEKHO1 PLLP PLXND1 POLR2J3 POMT1 POU2F2 PPBP PPP1R10 PPP1R12C PPP1R13L PPP1R16B PRKACA PRKD2 PRKRIP1 PRMT2IP PRMT6 PTGER4 RAB31 RAB33A RAB4B RANBP10 RAPGEF1 RASAL3 RASSF5 RBM17 RBM38 RBPMS RELB RERE RFC1 RGL4 RGS1 RHOH RHOT2 RHPN1 RNASET2 RNF220 RPAIN RPS27 RPS6KA2 RRAGC RSPH4A RSRC1 RUNX3 RWDD1 SACK1D SACK1G SASH3 SAT2 SCN11A SCRG1 SEMA3C SERPINF1 SETD1B SGIP1 SHFL SIN3B SIPA1 SIVA1 SLC13A4 SLC15A4 SLC30A5 SLC35E3 SLC38A1 SLC43A2 SLC4A4 SLC7A6 SLC8B1 SLCO5A1 SLITRK5 SMARCA4 SMIM3 SNRNP70 SNX33 SON SOX11 SOX4 SP110 SPAG5 SPATA21 SPECC1 SPON1 SPRTN SRSF4 SSBP3 SSH2 ST3GAL1 STAT6 STK10 STK4 STRBP STRN4 STX3 STX6 SUSD1 SYN3 SYT4 TAF5 TBC1D17 TBX10 TBX19 TCF3 TCF4 TCF7 TCF7L2 TECPR1 TENM1 TFE3 THBS3 TLCD5 TLE5 TMC8 TMEM106A TMEM156 TMEM192 TMEM38A TMSB10 TNFAIP3 TNFRSF1B TNFSF11 TNS3 TOP3A TP53I11 TPM2 TRAF4 TRAPPC2B TRAT1 TRIAP1 TRIB2 TRIM71 TSC22D1 TSC22D3 TTBK2 TTC13 TTC21A TTN UBE2Z UGT3A2 ULBP1 ULK1 UPF2 USF2 USP36 UTP14C VAMP2 VHL VPS13D VPS37B WDR20 WDR53 WFS1 WIPF2 WWOX XIRP2 YPEL3 YTHDF1 ZBTB4 ZBTB7A ZBTB8A ZC3H13 ZFAND2A ZFP36L1 ZMAT3 ZNF12 ZNF133 ZNF230 ZNF274 ZNF430 ZNF444 ZNF526 ZNF532 ZNF606 ZNF608 ZNF626 ZNF740 ZNF843 ZNRD2 ZP1 ZSCAN30 ZSWIM8 ZYX

Column: 42003_2022_4093_MOESM3_ESM.csv--Zhang2019_Granulocyte-monocyte_progenitor
Caption: efforts, we performed DE analysis on the eight public scRNA-seq datasets presented in Table **1**  Supplementary Data 1
Genes (110): ADK ALDH4A1 ANXA1 AP3S1 APLP2 APPL1 AREG ASPM B3GALNT1 BTF3L4 CALCOCO2 CALR CASQ1 CCDC181 CCNE2 CD38 CD96 CDKN3 CIAO2A CIMAP3 CLEC12A CLSPN COMMD5 CP CPA3 CSF3R CST7 CSTA CTSG DENND10 DEPDC7 ELANE EPX ERAP2 F13A1 FCGR2A FNDC3B GCNT1 HAL HGF HTATSF1 IFNAR2 IGFBP7 IGLL1 IL1RAP KBTBD11 KCNE3 LDHA LGALS1 LRPPRC M1AP MAMDC2 MAP3K8 MCM10 MCM4 MCM6 MGST1 MPO MS4A2 MS4A3 MUC1 MYBL2 NIBAN1 NOG NQO1 NUCB2 NUF2 PDE3B PEG3 PLD1 PLEK PRTN3 PTPN14 PTPRE PYGL RAB3D RAB44 RAD51AP1 RETSAT RMI2 RNASE2 RNASE3 SDC4 SELL SERPINB1 SHCBP1 SKA3 SMIM24 SPON2 SUCNR1 TCF19 TLR4 TM7SF3 TMT1B TNFSF13B TPPP3 TPSAB1 TPSB2 TPSD1 TTK UBE2J1 UBTD2 UHRF1 USP13 VDAC1 VIM VMP1 VPREB1 ZFP37 ZNF714

Column: 42003_2022_4093_MOESM3_ESM.csv--Zhang2019_CD141_CLEC9A_dendritic_cell
Caption: efforts, we performed DE analysis on the eight public scRNA-seq datasets presented in Table **1**  Supplementary Data 1
Genes (100): ACSS2 ACTN1 ADAM28 ANPEP APOL1 APOL3 ASAP1 ASB2 B3GNT7 BATF3 BCL6 BTLA CADM1 CAMK2D CCND1 CD38 CD40 CD59 CD93 CLEC9A CLNK CPNE3 CPVL CSRP1 CTTNBP2NL CYB5R3 CYP2E1 DENND1B DHRS3 DNASE1L3 DPP4 DSE DST DUSP10 DUSP2 EHD4 ELOVL5 ENPP1 FAM135A FCRL6 FHIP1B FLT3 FNBP1 FUCA1 GSTM4 GYPC HAVCR2 HLA-DOB HLA-DPA1 HLA-DPB1 HLA-DQB1 ID2 IDO1 IDO2 INF2 KCNK6 KIF16B LACC1 LGALS2 LIMA1 LMNA LRRC18 NAV1 NCALD NDRG2 NET1 OSBPL3 PAFAH1B3 PALM2AKAP2 PDE4DIP PDLIM1 PDLIM7 PIK3CB PLCD1 PPA1 PPM1H PPM1M PRELID2 PTK2 RAB11FIP4 RGS10 SCARF1 SLAMF7 SLAMF8 SLC24A4 SLC66A1 SLC9A9 SNX22 SNX3 STX3 TGM2 THBD TLR10 TMEM14A TRERF1 VAC14 VAV3 WDFY4 XCR1 ZNF366

Column: 42003_2022_4093_MOESM3_ESM.csv--Zhang2019_CD1C__A_dendritic_cell
Caption: efforts, we performed DE analysis on the eight public scRNA-seq datasets presented in Table **1**  Supplementary Data 1
Genes (31): ADAM8 AREG CACNA2D3 CCR6 CD1C CD1D CD1E CD2 CD33 CLEC10A CLEC17A CLEC4A CLIC2 CREB5 ENTPD1 ETS2 FCER1A FCGR2B ITGA5 LPCAT1 MBOAT7 NOD2 NR4A2 PEA15 PER1 PID1 PTAFR PTGS1 SLC2A3 SMN1 TMEM273

Column: 42003_2022_4093_MOESM3_ESM.csv--Zhang2019_CD1C__B_dendritic_cell
Caption: efforts, we performed DE analysis on the eight public scRNA-seq datasets presented in Table **1**  Supplementary Data 1
Genes (54): ADAM15 ANXA1 AOAH ASGR1 BST1 CD14 CD163 CD1D CD36 CES1 CLEC10A CREB5 CSF3R CSTA EREG F13A1 FCER1A FCN1 FPR1 HBEGF HNMT IL13RA1 IL1B IL1RN IL27RA ITGA5 LAT2 LMNA LYZ MGST1 MICAL2 MNDA MPP7 MTMR11 NAIP NFE2 NLRP12 NLRP3 NOD2 NR4A2 PID1 PLBD1 PTAFR RAB27A RAB3D RETN RNASE2 S100A12 S100A8 S100A9 SLC2A3 STING1 TREM1 VCAN

Column: 42003_2022_4093_MOESM3_ESM.csv--Zhang2019_CD1C-CD141-_dendritic_cell
Caption: efforts, we performed DE analysis on the eight public scRNA-seq datasets presented in Table **1**  Supplementary Data 1
Genes (314): ABCC3 ABHD3 ABI3 ACOT9 AGTRAP AIF1 ALDH3B1 ALOX5 AMPD2 AP2A1 APOBEC3A APOL6 ARAP1 ARAP2 ARHGEF3 ARL4A ARRB1 ARRB2 ARRDC3 ASAH1 ATP1B3 BACH1 BCL2A1 BID BIN2 BLOC1S3 BLVRA C3AR1 C5AR1 CABP4 CALML4 CAMK1 CAMKK2 CASP1 CASP4 CCM2 CCPG1 CD244 CD300A CD300E CD300LF CD52 CD68 CD79B CDC42EP3 CDH23 CDKN1C CFD CHST15 CKB CLEC12A CLEC4F CLEC7A CMTM7 CNIH4 CORO2A CPPED1 CSF1R CSGALNACT2 CSK CTSS CX3CR1 CXCL16 CYTIP DDX60 DDX60L DENND3 DENND5A DMXL2 DNAJB1 DNASE2 DOK2 DOK3 DPEP2 DRAP1 DUSP1 DUSP6 EHD1 ERICH1 EVL FAM110A FCAR FCGR2A FCGR2C FCGR3A FCGR3B FCN1 FGD3 FGD4 FGR FLNA FOXO1 FPR1 FTH1 FTL GBP1 GBP2 GBP4 GBP5 GIMAP1 GIMAP2 GIMAP4 GIMAP7 GLUL GNG2 GNS GPBAR1 GPR155 GRAMD1A HCK HEG1 HK1 HK3 HLA-E HMOX1 HSBP1 HYCC1 ICAM2 ICAM4 IFI30 IFI6 IFIT2 IFIT3 IFITM1 IFITM2 IFITM3 IFNGR2 IL12RB1 IMPDH1 INSIG1 IRAK3 IRF1 ISG15 ITGAL ITGB1 ITM2B KDM1B KIAA0513 KLF11 KLF3 KSR1 L1TD1 LCP2 LGALS3 LILRA2 LILRA5 LILRA6 LILRB1 LILRB2 LIMS1 LRP1 LRRC25 LST1 LTA4H LY6E LYN LYST MAFB MAGED2 MAP3K1 MARCKS MBD2 MCTP1 MEFV MPP1 MS4A4A MS4A7 MSN MT2A MTSS1 MXD3 MYO1G MYOF NAAA NADK NAMPT NAP1L1 NBEAL2 NCF2 NDUFB3 NECAP2 NFAM1 NFKBIZ NINJ1 NLRP1 NPL NR4A1 NUDT16 OAS1 P2RX1 P2RY13 PAG1 PDLIM5 PDP1 PECAM1 PELI1 PHTF2 PIEZO1 PIK3AP1 PIK3IP1 PILRA PITPNM1 PLEKHO2 PLIN2 PLXNC1 PNPLA6 POU2F2 PPM1F PRAM1 PSAP PSTPIP2 PTGER2 PTGER4 PTP4A3 PTPN13 PTPN6 PTPRC PYGL RAB10 RAB24 RAB37 RAB3D RALB RAP1B RAP1GAP2 RASGRP4 RELT RHOC RIGI RNF144B RNF149 RXRA S100A11 S100A4 SAMSN1 SASH1 SAT1 SCIMP SCPEP1 SDCBP SERPINA1 SGPL1 SH2D1B SH3BP2 SIDT2 SIGLEC10 SIRPB1 SIRPB2 SLA SLC11A1 SLC2A6 SLC31A2 SLC44A2 SLC7A7 SMAP2 SNX18 SOD2 SPN SSH2 STK10 STK38 STX11 STXBP2 SULT1A1 SVIL SWAP70 SYTL1 TAGLN TBC1D8 TBCD TBXAS1 TCF7L2 TCIRG1 TESC TIAM1 TIMP1 TKT TLE4 TLR2 TLR4 TMBIM1 TMC6 TMEM11 TMEM134 TMEM154 TMEM176B TMPO TMTC1 TNFRSF14 TNFRSF1B TNFSF10 TSC22D3 TSPAN14 TSPAN32 TTYH3 TUBA1A TXNIP TYMP TYROBP UBXN11 UNC13D UPP1 VAMP5 VASP VMP1 VPS53 WARS1 WDFY1 WDR11 WSB1 YPEL2 ZEB2 ZFAND5 ZNFX1

Column: 42003_2022_4093_MOESM3_ESM.csv--Zhang2019_AXL_SIGLEC6_dendritic_cell
Caption: efforts, we performed DE analysis on the eight public scRNA-seq datasets presented in Table **1**  Supplementary Data 1
Genes (79): ACP3 ADAM33 ALDH2 APEX1 ARHGAP18 ATF5 ATP2B4 AXL BAIAP2 BHLHE40 BIN1 CCND3 CD22 CD300LB CD300LG CD5 CD72 CDH1 CDKN1A CEP95 COQ7 CTSW CX3CR1 CXCR2 DAB2 DPYSL2 ENTPD7 GNAQ GPR146 HIP1 IRF4 KLF12 KLF4 LAX1 LGMN LTK MECR MED12L MGLL MRPS6 MYH11 MYO1E NDRG1 NIBAN1 PIM2 PLAAT3 PLAC8 PPP1R14A PTGDS RAD1 RBL1 RNASEL RNF141 RUNX2 S100A10 SCN9A SIGLEC1 SIGLEC6 SLC20A1 SLC35H1 SLC41A2 SLC4A3 SNRNP25 SOX4 SP4 STX18 SUCLA2 SUSD1 TBC1D9 THBD TNFSF12 TNNI2 TSEN54 TXN UPK3A USF2 VASH1 ZEB1 ZNF789

Column: 42003_2022_4093_MOESM3_ESM.csv--Zhang2019_Primitive_vesicle_cell
Caption: efforts, we performed DE analysis on the eight public scRNA-seq datasets presented in Table **1**  Supplementary Data 1
Genes (8): CAMK2A DACH2 DSC1 KIRREL2 KREMEN2 RFPL1 RSPO1 WFIKKN1

Column: 42003_2022_4093_MOESM3_ESM.csv--Zhang2019_Monocyte
Caption: efforts, we performed DE analysis on the eight public scRNA-seq datasets presented in Table **1**  Supplementary Data 1
Genes (792): ABTB1 ACAA1 ACAP2 ACP3 ACSL1 ACSL3 ACTN1 ACTR2 ADAM17 ADAM8 ADGRE1 ADGRE2 ADGRE3 ADM AGFG1 AGPAT2 AGTRAP AHNAK AHR AIF1 AIMP1 AKIRIN2 ALDH2 ALDH3B1 ALDOA ALOX5 ALOX5AP ANKLE2 ANKRD13D ANPEP ANXA1 ANXA11 ANXA2 ANXA5 AP1S2 APLP2 APOBEC3A APOBR AQP9 ARF5 ARHGAP26 ARHGDIB ARL5B ARLN ARPC1B ARPC2 ARPC3 ARPC5 ARRB2 ARRDC1 ASAH1 ASGR1 ASGR2 ATF1 ATG16L2 ATG3 ATOX1 ATP11A ATP13A3 ATP2B1 ATP6AP2 ATP6V0B ATP6V0D1 ATP6V0E1 ATP6V1B2 ATXN1 ATXN7L3 AUP1 AZI2 BACH1 BASP1 BATF3 BAX BCL2A1 BCL3 BCL6 BEST1 BID BLVRB BNIP3L BRI3 BRK1 BST1 BTF3L4 BTG1 BTG2 C16orf54 C19orf38 C1orf162 C3AR1 C5AR1 C9orf72 CACNA2D3 CALM2 CAP1 CAPG CAPNS1 CAPZA2 CARD16 CARD19 CARS2 CASP1 CASP4 CAST CCL20 CCL3L3 CCND3 CCNI CCNL1 CCPG1 CCR1 CCRL2 CD14 CD1D CD300C CD300E CD300LF CD302 CD37 CD4 CD44 CD48 CD52 CD53 CD55 CD63 CD68 CD74 CD83 CD86 CD93 CDA CDC42 CDC42EP2 CDC42EP3 CDKN1A CEBPB CEBPD CEBPE CES1 CFD CFLAR CFP CHCHD10 CHCHD7 CHMP4B CHP1 CHPT1 CHSY1 CHTF8 CIMAP1B CITED2 CKAP4 CKLF CLEC12A CLEC4A CLEC4E CLEC5A CLEC7A CLIC1 CLMB CLTB CMTM2 CMTM6 CMTM7 CNPY3 COMMD6 CORO1A CORO2A COTL1 COX17 COX5A COX5B COX6B1 COX7B COX8A COXFA4L3 CPPED1 CPVL CRIP1 CRISPLD2 CSF2RA CSF3R CSGALNACT2 CSNK1A1 CSRNP1 CST3 CSTA CTDSP1 CTSB CTSD CTSH CTSS CUX1 CWC25 CXCL1 CXCL16 CXCL3 CXCL8 CYBA CYBB CYP1B1 CYP46A1 CYRIA CYRIB CYTIP DAZAP2 DDX3X DDX60L DENND3 DES DGAT2 DIAPH1 DMXL2 DNAAF1 DNAJA1 DNTTIP2 DOCK2 DOCK5 DPEP2 DPH3 DPYD DSE DUSP1 DUSP6 EBLN2 EDEM1 EEIG2 EFHD2 EHD1 EIF1B EIF4G2 ELF1 EMILIN2 EMP3 EPM2AIP1 EPN1 EREG ERP29 ERP44 ESYT2 ETS2 EVI2A EVI2B FBP1 FBXL5 FCAR FCER1G FCGR1A FCGR2A FCGR3A FCGR3B FCGRT FCN1 FFAR2 FGD4 FGL2 FGR FKBP1A FKBP8 FMNL1 FOSB FOSL1 FOXO3 FPR1 FPR2 FXYD5 G0S2 GAA GABARAPL2 GAPT GAS7 GBP2 GCA GIMAP4 GK GLIPR1 GLIPR2 GLRX GLT1D1 GLUL GMFG GMIP GNAI2 GNAI3 GNB2 GNG5 GNS GPAT3 GPBAR1 GPBP1 GPCPD1 GPR84 GPSM3 GPX1 GRB2 GRINA GRN GRPEL1 GSTO1 H3-5 HAL HCAR3 HCK HCLS1 HCST HEBP2 HIF1A HK2 HK3 HLA-A HLA-B HLA-C HLA-DMA HLA-DRA HLA-DRB1 HLA-DRB5 HLA-E HNMT HP HPSE HSD17B11 HVCN1 ICAM3 IER2 IER3 IFI30 IFITM2 IFNGR1 IFNGR2 IGF2R IGSF6 IL10RA IL17RA IL1A IL1B IL1RAP IL1RN IL6R IQGAP1 IQSEC1 IRAK3 ITGAM ITGAX ITGB2 ITM2B ITPRIP IVNS1ABP JAK1 JAML JMJD1C JTB JUND KDM6B KLF4 KLF6 KMT2C KRT23 KYNU LAMP2 LAMTOR1 LAMTOR2 LAMTOR4 LAMTOR5 LAPTM5 LAT2 LBR LCP1 LDLR LGALS1 LGALS3 LILRA1 LILRA2 LILRA4 LILRA5 LILRB1 LILRB2 LILRB3 LIMD2 LIMS1 LIN7A LIPN LITAF LRG1 LRP1 LRPAP1 LRRC25 LRRFIP1 LRRK2 LSM6 LSP1 LST1 LTA4H LTB4R LY86 LYN LYPD3 LYST LYZ MAFB MAN2B1 MAP1LC3B MAP2K3 MAP7D1 MAPKAPK3 MARCKS MCEMP1 MCL1 MCTP1 MEFV MEGF9 METTL22 METTL9 MFSD1 MGAM MID1IP1 MIDN MN1 MNDA MPEG1 MRPL33 MS4A6A MS4A7 MSL3 MSN MSRB1 MTF1 MTHFS MTMR11 MTPN MX2 MXD1 MYADM MYD88 MYO1F MYO1G NAAA NABP1 NACC2 NADK NAIP NAMPT NAPRT NBN NBPF19 NCF1 NCF2 NCF4 NCKAP1L NCOR2 NDEL1 NDUFA1 NDUFA13 NDUFA2 NDUFB1 NDUFS6 NDUFS7 NDUFV3 NFAM1 NFKBIA NFKBID NFKBIZ NIBAN2 NICOL1 NINJ1 NLRC4 NLRP12 NLRP3 NOD2 NOP10 NR1H2 NUDT16 NUMB NUP214 NUP98 OAZ1 OGFRL1 OLIG1 OLIG2 OLR1 ORM1 OSCAR OSM OTUD1 OXSR1 P2RX1 P2RY13 PABPC3 PADI2 PADI4 PAFAH1B2 PAK1 PALM2AKAP2 PARVG PCBP1 PCDHGA5 PDXK PECAM1 PELI1 PEX39 PFDN5 PGAM1 PGD PGK1 PGLS PGPEP1 PHACTR1 PHLDA2 PICALM PILRA PIM3 PKM PKN1 PLAC8 PLAUR PLBD1 PLD4 PLEK PLK3 PLP2 PLSCR1 PLXDC2 PNP PNPLA8 PNRC1 POLE4 POLR2J POR POSTN POU2F2 PPIF PPP1R15A PPT1 PRAM1 PRDX5 PRELID1 PRKCB PROK2 PRR13 PRRX1 PSAP PSEN1 PSMA4 PSMB10 PSMB7 PSMB8 PSME1 PSTPIP1 PTAFR PTGES PTGS2 PTP4A1 PTP4A2 PTPN6 PTPRC PTPRE PTX3 PYCARD PYGL QKI QPCT QSOX1 RAB11FIP1 RAB20 RAB27A RAB31 RAB3D RAC1 RAC2 RAE1 RALGDS RAP1B RASA2 RASGRP4 RBM47 RBMS1 RBP7 RELT RETN RGL4 RGS10 RGS19 RGS2 RILPL2 RIN3 RIPK2 RNASE2 RNASE6 RNASET2 RNF13 RNF130 RNF141 RNF144B RNF149 RNF167 RNH1 RSL24D1 RTN3 RTN4 RXRA S100A10 S100A11 S100A12 S100A4 S100A6 S100A8 S100A9 S100P S100Z SAMHD1 SAMSN1 SAT1 SAT2 SCIMP SCN4B SCO2 SCPEP1 SDCBP SDHB SEC62 SELL SEMA4A SERP1 SERPINA1 SERPINB1 SERPINB2 SERPINB6 SERPINB8 SERPINB9 SFT2D1 SH2B2 SH3BGRL3 SH3KBP1 SHKBP1 SHTN1 SIDT2 SIGLEC14 SIGLEC5 SIGLEC7 SIGLEC9 SIRPB1 SKIL SKP1 SLA SLC11A1 SLC15A3 SLC16A3 SLC16A5 SLC16A6 SLC24A4 SLC25A37 SLC2A3 SLC2A6 SLC31A2 SLC36A4 SLC3A2 SLC43A2 SLC4A1AP SLC7A7 SLCO3A1 SLU7 SMARCD3 SMCO4 SMPDL3A SNX10 SNX2 SNX27 SNX3 SOCS3 SOD2 SORL1 SPAG9 SPARC SPATA13 SPG21 SPI1 SPOPL SRA1 SRGN SRSF3 SRSF5 SSR1 STAT6 STEAP4 STK17B STK40 STX11 STX3 STXBP2 SULF2 SULT1A1 SYAP1 SYN1 SYTL1 TACC3 TAF13 TAGLN2 TALDO1 TANK TAX1BP1 TBC1D8 TCIRG1 TESC TGFBI THBS1 THEMIS2 TICAM1 TIMP1 TKT TLCD2 TLR2 TLR4 TLR8 TM2D3 TM9SF2 TMBIM4 TMBIM6 TMEM154 TMEM167A TMEM170B TMEM176B TMEM258 TMEM59 TMEM91 TNFAIP2 TNFAIP3 TNFAIP6 TNFRSF10B TNFRSF12A TNFRSF1A TNFRSF1B TNFRSF8 TNFSF13B TNIP1 TNNI2 TOM1 TOMM7 TP53BP2 TPI1 TPM3 TRA2A TREM1 TRIB1 TRIM25 TRMT6 TRPM4 TRPS1 TSC22D3 TSPO TXN TYMP TYROBP UBA52 UBE2D1 UBE2D3 UBE2V2 UBL7 UPK3A UQCR11 UQCRB USP10 USP15 USP3 UTF1 VAMP8 VASP VCAN VCL VDR VENTX VIM VIPR1 VMP1 VNN1 VNN2 VPS29 VSTM1 WARS1 WAS WBP4 WIPF1 WSB1 YPEL5 ZEB2 ZFAND5 ZFP36 ZNF106 ZNF267 ZNF385A ZNG1A ZNRD2 ZYX

Column: 42003_2022_4093_MOESM3_ESM.csv--Zhang2019_Neutrophil
Caption: efforts, we performed DE analysis on the eight public scRNA-seq datasets presented in Table **1**  Supplementary Data 1
Genes (73): ABHD5 ADGRG3 ADM ALPL ANP32A ANXA3 AQP9 ARG1 BCL2A1 BTNL8 CDA CEBPB CLEC4D CLEC4E CMTM2 CSF3R CXCL1 CXCL8 CXCR1 CXCR2 DGAT2 DRC1 FCGR3B FOS FPR1 FPR2 FTL G0S2 GCA HCAR2 HCAR3 IFITM2 IGSF6 IL1R2 IL1RN KCNJ15 KRT23 LRG1 LST1 MCEMP1 MMP9 MNDA MSRB1 MXD1 NAMPT ORM1 OSM PADI4 PELI1 PGLYRP1 PI3 PROK2 PTGS2 QPCT RGS2 ROPN1L S100A11 S100A12 S100A8 S100A9 S100P SAT1 SDCBP SELL SLC25A37 SOD2 TGM3 TNFAIP6 TNFRSF10C TREM1 TYROBP USP10 VNN2

Column: 42003_2022_4093_MOESM3_ESM.csv--Zhang2019_Mast_cell
Caption: efforts, we performed DE analysis on the eight public scRNA-seq datasets presented in Table **1**  Supplementary Data 1
Genes (106): ABCA1 ACSL4 ADCYAP1 ADIRF ADRB2 ALOX5 ALOX5AP ANXA4 AREG ARHGAP18 ASAH1 ASIC4 BACE2 BEX1 BTK CADPS CALB2 CAPG CAPN3 CD69 CD82 CD9 CDK15 CLU CMA1 CNRIP1 COL13A1 CPA3 CPM CSF1 CST3 CTSG CTTNBP2 DDX1 DHRS9 DLC1 EFHC2 EGR1 ENPP3 FCER1A GATA2 GCSAML GMPR GPR35 HDC HEY1 HMGCS2 HPGD HPGDS IL33R KIT KRT1 LAPTM4A LGALS12 LIF LMNA LRRC75A LTC4S MAGEB2 MAML1 MAOB MBOAT7 MLPH MS4A2 MT1F NDEL1 NDRG2 NECAB2 NFKBIA NFKBIZ NSG1 NTRK1 PAK1 PGAP4 PIK3R6 PLAAT5 PLGRKT PMP22 PRDX6 PTGS1 PTGS2 RAB34 RGS13 RHBDD2 RHOH RNF130 SIGLEC8 SLC18A2 SLC45A3 SMYD3 STX3 STXBP6 SVOPL TAL1 TIMP3 TMEM174 TMEM233 TMOD1 TPSAB1 TPSB2 TPSD1 TSC22D1 TSPYL2 TTC39B VWA5A VWC2

Column: 42003_2022_4093_MOESM3_ESM.csv--Zhang2019_Plasma_cell
Caption: efforts, we performed DE analysis on the eight public scRNA-seq datasets presented in Table **1**  Supplementary Data 1
Genes (28): BRSK1 CD79A CPNE5 DERL3 ENAM FCRL5 FKBP11 IGLL1 IGLL5 IL5RA JCHAIN JSRP1 KIF19 LCN8 MEI1 MUC20 MZB1 PARM1 PIM2 PKHD1L1 PNOC POU2AF1 S100A8 S100A9 SDC1 TAS1R3 TNFRSF13C TNFRSF17

Column: 42003_2022_4093_MOESM3_ESM.csv--Zhang2019_Lake_et_al_Science_Ex1
Caption: efforts, we performed DE analysis on the eight public scRNA-seq datasets presented in Table **1**  Supplementary Data 1
Genes (14): CCDC88C CDH9 GNAL GPR83 GREB1L HPCAL1 JAG1 LAMP5 MDGA1 MN1 NECAB2 PCDH8 PDGFD SERPINE2

Column: 42003_2022_4093_MOESM3_ESM.csv--Zhang2019_Lake_et_al_Science_Ex2
Caption: efforts, we performed DE analysis on the eight public scRNA-seq datasets presented in Table **1**  Supplementary Data 1
Genes (10): ADCY8 BEND4 CLMN COL5A2 LAMA2 OVOL2 PAH PCED1B SYT10 TRHDE

Column: 42003_2022_4093_MOESM3_ESM.csv--Zhang2019_Lake_et_al_Science_Ex4
Caption: efforts, we performed DE analysis on the eight public scRNA-seq datasets presented in Table **1**  Supplementary Data 1
Genes (13): ANXA1 COL6A1 CXXC4 GABRG1 HS3ST3B1 LYPD6B NEUROD6 PAPSS2 PCDH20 PLCXD2 PLCXD3 TNNT2 TSHZ2

Column: 42003_2022_4093_MOESM3_ESM.csv--Zhang2019_Lake_et_al_Science_Ex5
Caption: efforts, we performed DE analysis on the eight public scRNA-seq datasets presented in Table **1**  Supplementary Data 1
Genes (9): ABCC9 ACOT11 ADTRP ARSJ IFITM10 IL1RAPL2 RCSD1 RNF182 TLL1

Column: 42003_2022_4093_MOESM3_ESM.csv--Zhang2019_Lake_et_al_Science_Ex6
Caption: efforts, we performed DE analysis on the eight public scRNA-seq datasets presented in Table **1**  Supplementary Data 1
Genes (34): ABO ADAMTSL1 ANKRD18A ATP2C2 BCL11B CNTNAP3 DCHS2 DLC1 FEZF2 GHR GRIK3 GRM4 HCRTR2 HS3ST4 ITGA8 KIAA1217 LRRC3B LUZP2 MCC PCSK5 PDE9A RBM20 RGS9 RYR3 SDK2 SEMA3E SEMA5A SULF1 SYT6 TLE4 TSPAN18 VAV2 ZFHX3 ZNF385D

Column: 42003_2022_4093_MOESM3_ESM.csv--Zhang2019_Lake_et_al_Science_Ex8
Caption: efforts, we performed DE analysis on the eight public scRNA-seq datasets presented in Table **1**  Supplementary Data 1
Genes (58): ADRA2A ANKRD13A ATP10A ATP8B1 B3GAT2 CDC14A CLTCL1 COL20A1 CREB5 CRTAC1 CTNNA3 FAM151B FRAS1 GALNT14 GAS2L3 GFRA1 GNG4 GPR153 HGF HPSE2 ITGA11 ITGB8 KLHL1 LIMS1 LTBP1 MAMDC2 MCTP2 MGAT5 MYO10 NR4A2 NTNG2 OLFML2B PDLIM5 PECAM1 PLD5 POSTN PRLR PTPRU RASGEF1C RASSF3 RGS12 RIN2 RNF152 RRBP1 SFMBT2 SMYD1 SNTB1 SPOCK3 STK32B SWAP70 SYNPR SYT10 TESC THEMIS TRPC5 TRPC7 TRPM4 ZNF804B

Column: 42003_2022_4093_MOESM3_ESM.csv--Zhang2019_Lake_et_al_Science_In3
Caption: efforts, we performed DE analysis on the eight public scRNA-seq datasets presented in Table **1**  Supplementary Data 1
Genes (13): AHRR CRIM1 EMID1 EXPH5 IGFBP5 KMO PREX1 RYR3 SCTR SHISA8 SLC12A7 SLC6A11 SYT2

Column: 42003_2022_4093_MOESM3_ESM.csv--Zhang2019_Lake_et_al_Science_In4
Caption: efforts, we performed DE analysis on the eight public scRNA-seq datasets presented in Table **1**  Supplementary Data 1
Genes (6): ADAMTS2 FREM1 KIT MYH11 PDGFRA TRPC3

Column: 42003_2022_4093_MOESM3_ESM.csv--Zhang2019_Lake_et_al_Science_In5
Caption: efforts, we performed DE analysis on the eight public scRNA-seq datasets presented in Table **1**  Supplementary Data 1
Genes (7): FREM2 HCRTR2 MYB PDGFD TMEM255A TOX TXK

Column: 42003_2022_4093_MOESM3_ESM.csv--Zhang2019_Lake_et_al_Science_In7
Caption: efforts, we performed DE analysis on the eight public scRNA-seq datasets presented in Table **1**  Supplementary Data 1
Genes (6): AOX1 COL24A1 DSP HPGD PLD1 STK32B
